Source: Rummagene, which extracts columns of genes from supplementary tables. Genes are given as human symbols even where the study used another organism, and not in the table's order.

Genes (19): MYL4, PGAM2, COL11A1, PDE9A, SDC1, TGFB2, TGFBR1, GRK2, EDNRA, CACNA1S, MYOF, MYOM2, SCN4B, ACVR1, PDGFRA, ASB2, ZIC3, MYF5, PDE4D
Column: ab-24-0135.nxml-Table_1-Gene_name

Genes (7): RAP1GDS1, TPM1, CAPN3, PGAM2, MYL4, MYOM2, MYOZ1
Column: ab-24-0135.nxml-Table_3-Gene_name

Genes (132): RBM38, PDE9A, S1PR1, TNNT2, PI16, SLC8A3, PDE4D, MEF2A, TP73, LMCD1, SCN3B, PDE4B, PPP3CA, ACADM, PPP3CB, MYO18B, SELENON, PLPP7, TGFB2, NLN, TBX18, SIRT2, TRIM72, SORT1, TNFRSF1B, FHOD3, MYMK, TENM4, CDON, TNNC2, CAPN3, CSRP2, MYL4, FLNC, ZFPM2, IGFBP5, SCN4B, RYR2, KCNN2, MMP14, SCN5A, DYRK1B, EZH2, PRKAR1A, CAMTA2, GJC1, SAV1, STC1, CAV2, XIRP2, FGF9, ASB2, CALM1, MYPN, ADGRB3, ERBB3, CACNA1S, DOCK5, HEY2, GJA5, MYLK2, HOMER1, RBPJ, ALDH1A2, PTGFRN, POPDC1, CDH2, CACNA1D, SCN4A, MYBPC3, COL11A1, TPM1, ACTN2, SRI, POPDC2, SGCD, MYOZ1, SCN1B, TMEM38A, SPG11, ZIC3, PGAM2, MYOF, BIN1, BCL9, ANKRD23, ATP2A1, ALPK2, STAC3, EYA2, ITGB1, MAPK14, PGM5, TWF1, GRK2, CHRNA1, ATP1B1, MYH11, ENG, RIPOR2, CASQ2, EDNRA, ACVR1, BMP7, TGFB1, NRAP, CASQ1, ADAMTS15, MYOM2, SDC1, EGLN1, MEF2C, ATP2B4, INPP5F, ATP1A2, TGFBR1, MYH14, PLEKHO1, SCN2B, LOX, TCAP, RCSD1, SMO, CD9, DLL1, BHLHE41, MYF5, NEB, RAP1GDS1, PDGFRA, LMOD2, GTF2IRD1
Column: ab-24-0135-Supplementary-Table-S2.xlsx-Sheet1-Unnamed_3

Genes (6): PYGM, FLOT2, HK1, EIF4EBP1, TRIP10, FBP2
Column: ab-24-0135-Supplementary-Table-S4.xlsx-Sheet2-Unnamed_3

Genes (21): NEB, LMNA, TWF1, MYL4, TNNC2, MYOZ1, CAPN3, STAC3, CASQ1, TPM1, ATP2A1, ATP2B4, LMCD1, HOMER1, BECN1, PGAM2, MYOM2, TCAP, MYL3, SNTA1, RAP1GDS1
Column: ab-24-0135-Supplementary-Table-S8.xlsx-Sheet1-Unnamed_3

Genes (17): ATP2B4, RAP1GDS1, NEB, CASQ1, TNNC2, LMCD1, TCAP, MYL4, TPM1, PGAM2, CAPN3, MYOZ1, TWF1, HOMER1, ATP2A1, STAC3, MYOM2
Column: ab-24-0135-Supplementary-Table-S11.xlsx-Sheet1-Unnamed_3

Paper: PMC11541014
